Paper: PMC5642496
Source: Rummagene, which extracts columns of genes from supplementary tables. Genes are given as human symbols even where the study used another organism, and not in the table's order.

Column: oncotarget-08-69520-s002.xls-Supplementary_Table_1-Unnamed_1
Caption: breast cancer prognosis were hypothesized to be the key genes in pathogenesis of PCOS (**Supplementary Table 1**)
Genes (52): AASS ACTL7B ALDH6A1 AMPD3 ARHGAP35 C6orf62 CALD1 CDK12 CDKN1C CELSR1 DDX49 DMP1 FCGBP FHL5 FRZB GOSR2 GPR68 HMGB2 HSD17B4 HSPB6 IPO4 KCNK13 KIF3C LAX1 LDHB LGR5 MAD1L1 MSTN MYH4 MYLK3 MYOZ2 NCAM1 NMT2 PDGFRA PPP1R2C PPP4R4 PSIP1 PVALB RPGRIP1L RUNX1T1 RYR3 SCGB1D2 SLC16A3 SLC16A7 SLC38A1 TFPI TGIF2 TNPO2 TPSG1 TRIM2 TSFM ZNF141
